Paper: PMC7774301
Source: Rummagene, which extracts columns of genes from supplementary tables. Genes are given as human symbols even where the study used another organism, and not in the table's order.

Column: 2450569.f7.xlsx-Chemokine-Table_S5-1_The_mRNA_expression_of_Chemokines_in_Larren_classification_of_gastric_cancer; 2450569.f3.xlsx-Chemokine-Chemokine_Chemokine_Receptor; 2450569.f6.xlsx-chemokine-Table_S4-1_The_mRNA_expression_of_chemokines_in_different_gastric_disease_stages; 2450569.f8.xlsx-chemokine-Table_S6-1_The_statistical_results_of_chemokines_between_different_gastric_disease_stages
Caption: Table S5-1: the mRNA expression of chemokines in the Lauren classification of gastric cancer. Table S5-2: the mRNA expression of interleukins in the Lauren classification of gastric cancer  Click here for additional data file
Genes (54): CCL1, CCL11, CCL13, CCL14, CCL15, CCL16, CCL17, CCL18, CCL19, CCL2, CCL20, CCL21, CCL22, CCL23, CCL24, CCL25, CCL26, CCL28, CCL3, CCL4, CCL5, CCL8, CCR1, CCR10, CCR2, CCR3, CCR4, CCR5, CCR7, CCR8, CCR9, CX3CL1, CX3CR1, CXCL1, CXCL10, CXCL11, CXCL12, CXCL13, CXCL14, CXCL16, CXCL2, CXCL3, CXCL5, CXCL6, CXCL9, CXCR1, CXCR2, CXCR3, CXCR4, CXCR5, CXCR6, XCL1, XCL2, XCR1

Column: 2450569.f7.xlsx-Interleukin-Table_S5-2_The_mRNA_expression_of_interleukins_in_Larren_classification_of_gastric_cancer; 2450569.f3.xlsx-Interleukin-Interleukin; 2450569.f6.xlsx-interleukin-Table_S4-2_The_mRNA_expression_of_interleukins_in_different_gastric_disease_stages; 2450569.f8.xlsx-interleukin-Table_S6-2_The_statistical_results_of_interleukins_between_different_gastric_disease_stages
Genes (35): IFNG, IL10, IL11, IL12A, IL12B, IL13, IL15, IL16, IL17A, IL17B, IL17C, IL17D, IL17F, IL18, IL19, IL1A, IL1B, IL2, IL20, IL21, IL22, IL23A, IL24, IL25, IL26, IL27, IL3, IL31, IL32, IL33, IL34, IL4, IL5, IL6, IL7

Column: 2450569.f10.xlsx-NGM_to_SG-Table_S8-1-1_The_results_of_correlation_between_chemokines_and_immune_cells_from_NGM_to_SG_by_PLSR
Caption: Table S8-1-1: the results of the correlation between chemokines and immune cells from NGM to SG by PLSR. Table S8-1-2: the results of the correlation between immune cells and interleukins from NGM to SG by PLSR. Table S8-2-1: the results of the correlation between chemokines and immune cells from SG to AG by PLSR. Table S8-2-2: the results of the correlation between immune cells and interleukins from SG to AG by PLSR. Table S8-3-1: the results of the correlation between chemokines and immune cells from AG to EAG by PLSR. Table S8-3-2: the results of the correlation between immune cells and interleukins from AG to EAG by PLSR. Table S8-4-1: the results of the correlation between chemokines and immune cells from EAG to T1/2 by PLSR. Table S8-4-2: the results of the correlation between immune cells and interleukins from EAG to T1/2 by PLSR. Table S8-5-1: the results of the correlation between chemokines and immune cells from T1/2 to T3/4 by PLSR. Table S8-5-2: the results of the correlation between immune cells and interleukins from T1/2 to T3/4 by PLSR  Click here for additional data file
Genes (33): CCL11, CCL13, CCL14, CCL15, CCL16, CCL18, CCL19, CCL2, CCL20, CCL21, CCL22, CCL24, CCL28, CCL3, CCL4, CCL5, CCL8, CX3CL1, CXCL1, CXCL10, CXCL11, CXCL12, CXCL13, CXCL14, CXCL16, CXCL2, CXCL3, CXCL5, CXCL6, CXCL9, PF4, XCL1, XCL2

Column: 2450569.f10.xlsx-NGM_to_SG-Unnamed_9
Genes (30): IL10, IL11, IL12A, IL12B, IL13, IL15, IL16, IL17A, IL17B, IL17C, IL17F, IL19, IL1A, IL1B, IL20, IL21, IL22, IL23A, IL24, IL25, IL27, IL3, IL31, IL32, IL33, IL34, IL4, IL5, IL7, TXLNA

Column: 2450569.f10.xlsx-SG_to_AG-Table_S8-2-1_The_results_of_correlation_between_chemokines_and_immune_cells_from_SG_to_AG_by_PLSR
Genes (33): CCL1, CCL11, CCL13, CCL14, CCL16, CCL17, CCL18, CCL19, CCL2, CCL20, CCL21, CCL22, CCL23, CCL25, CCL26, CCL28, CCL3, CCL4, CCL5, CX3CL1, CXCL1, CXCL10, CXCL11, CXCL12, CXCL13, CXCL14, CXCL16, CXCL2, CXCL3, CXCL6, CXCL9, PF4, PPBP

Column: 2450569.f10.xlsx-SG_to_AG-Unnamed_7
Genes (30): IL10, IL11, IL12A, IL12B, IL13, IL15, IL16, IL17A, IL17B, IL17C, IL17D, IL17F, IL18, IL19, IL1A, IL1B, IL2, IL20, IL21, IL22, IL24, IL25, IL26, IL3, IL31, IL32, IL34, IL4, IL6, IL7

Column: 2450569.f10.xlsx-AG_to_EAG-Table_S8-3-1_The_results_of_correlation_between_chemokines_and_immune_cells_from_AG_to_EAG_by_PLSR
Genes (36): CCL1, CCL11, CCL14, CCL15, CCL16, CCL17, CCL18, CCL19, CCL2, CCL20, CCL21, CCL22, CCL24, CCL25, CCL26, CCL28, CCL3, CCL4, CCL5, CCL8, CX3CL1, CXCL1, CXCL10, CXCL11, CXCL12, CXCL13, CXCL14, CXCL16, CXCL2, CXCL3, CXCL5, CXCL6, CXCL9, PF4, XCL1, XCL2

Column: 2450569.f10.xlsx-AG_to_EAG-Unnamed_7
Genes (26): IL11, IL12A, IL13, IL15, IL16, IL17A, IL17B, IL17F, IL18, IL19, IL1A, IL2, IL20, IL21, IL25, IL26, IL3, IL31, IL32, IL33, IL34, IL4, IL5, IL6, IL7, TXLNA

Column: 2450569.f10.xlsx-EAG_to_T12-Table_S8-4-1_The_results_of_correlation_between_chemokines_and_immune_cells_from_EAG_to_T1_2_by_PLSR; 2450569.f9.xlsx-T34-Table_S7-6-1_The_results_of_correlation_between_chemokines_and_immune_cells_in_T3_4_by_PLSR
Genes (39): CCL1, CCL11, CCL13, CCL14, CCL15, CCL16, CCL17, CCL18, CCL19, CCL2, CCL20, CCL21, CCL22, CCL23, CCL24, CCL25, CCL26, CCL28, CCL3, CCL4, CCL5, CCL8, CX3CL1, CXCL1, CXCL10, CXCL11, CXCL12, CXCL13, CXCL14, CXCL16, CXCL2, CXCL3, CXCL5, CXCL6, CXCL9, PF4, PPBP, XCL1, XCL2

Column: 2450569.f10.xlsx-EAG_to_T12-Unnamed_9
Genes (34): IL10, IL11, IL12A, IL12B, IL13, IL15, IL16, IL17A, IL17B, IL17C, IL17D, IL17F, IL18, IL19, IL1A, IL2, IL20, IL21, IL22, IL23A, IL24, IL25, IL26, IL27, IL3, IL31, IL32, IL33, IL34, IL4, IL5, IL6, IL7, TXLNA

Column: 2450569.f10.xlsx-T12_to_T34-Table_S8-5-1_The_results_of_correlation_between_chemokines_and_immune_cells_from_T1_2_to_T3_4_by_PLSR
Genes (37): CCL1, CCL11, CCL13, CCL14, CCL15, CCL16, CCL17, CCL18, CCL19, CCL2, CCL20, CCL21, CCL22, CCL23, CCL24, CCL25, CCL26, CCL28, CCL3, CCL4, CCL5, CCL8, CX3CL1, CXCL1, CXCL10, CXCL11, CXCL12, CXCL13, CXCL14, CXCL2, CXCL3, CXCL5, CXCL9, PF4, PPBP, XCL1, XCL2

Column: 2450569.f10.xlsx-T12_to_T34-Unnamed_8; 2450569.f9.xlsx-T34-Unnamed_7
Genes (35): IL10, IL11, IL12A, IL12B, IL13, IL15, IL16, IL17A, IL17B, IL17C, IL17D, IL17F, IL18, IL19, IL1A, IL1B, IL2, IL20, IL21, IL22, IL23A, IL24, IL25, IL26, IL27, IL3, IL31, IL32, IL33, IL34, IL4, IL5, IL6, IL7, TXLNA

Column: 2450569.f9.xlsx-NGM-Table_S7-1-1_The_results_of_correlation_between_chemokines_and_immune_cells_in_NGM_by_PLSR
Caption: Table S7-1-1: the results of the correlation between chemokines and immune cells in NGM by PLSR. Table S7-1-2: the results of the correlation between immune cells and interleukins in NGM by PLSR. Table S7-2-1: the results of the correlation between chemokines and immune cells in SG by PLSR. Table S7-2-2: the results of the correlation between immune cells and interleukins in SG by PLSR. Table S7-3-1: the results of the correlation between chemokines and immune cells in AG by PLSR. Table S7-3-2: the results of the correlation between immune cells and interleukins in AG by PLSR. Table S7-4-1: the results of the correlation between chemokines and immune cells in EAG by PLSR. Table S7-4-2: the results of the correlation between immune cells and interleukins in EAG by PLSR. Table S7-5-1: the results of the correlation between chemokines and immune cells in T1/2 by PLSR. Table S7-5-2: the results of the correlation between immune cells and interleukins in T1/2 by PLSR. Table S7-6-1: the results of the correlation between chemokines and immune cells in T3/4 by PLSR. Table S7-6-2: the results of the correlation between immune cells and interleukins in T3/4 by PLSR. Table S7-7-1: the results of the correlation between chemokines and immune cells in diffuse gastric cancer by PLSR. Table S7-7-2: the results of the correlation between immune cells and interleukins in diffuse gastric cancer by PLSR. Table S7-8-1: the results of the correlation between chemokines and immune cells in intestinal gastric cancer by PLSR. Table S7-8-2: the results of the correlation between immune cells and interleukins in intestinal gastric cancer by PLSR  Click here for additional data file
Genes (14): CCL13, CCL14, CCL15, CCL18, CCL19, CCL22, CCL24, CCL28, CCL8, CX3CL1, CXCL1, CXCL11, CXCL13, CXCL16

Column: 2450569.f9.xlsx-NGM-Unnamed_7
Genes (8): IL11, IL12B, IL15, IL17D, IL24, IL32, IL33, TXLNA

Column: 2450569.f9.xlsx-SG-Table_S7-2-1_The_results_of_correlation_between_chemokines_and_immune_cells_in_SG_by_PLSR
Genes (29): CCL11, CCL13, CCL14, CCL15, CCL16, CCL17, CCL18, CCL19, CCL2, CCL20, CCL24, CCL28, CCL4, CCL5, CCL8, CX3CL1, CXCL1, CXCL10, CXCL11, CXCL12, CXCL14, CXCL16, CXCL2, CXCL3, CXCL5, CXCL6, CXCL9, PPBP, XCL1

Column: 2450569.f9.xlsx-SG-Unnamed_7
Genes (21): IL11, IL15, IL16, IL17B, IL17D, IL17F, IL18, IL1A, IL1B, IL2, IL21, IL22, IL24, IL25, IL27, IL32, IL34, IL4, IL5, IL7, TXLNA

Column: 2450569.f9.xlsx-AG-Table_S7-3-1_The_results_of_correlation_between_chemokines_and_immune_cells_in_AG_by_PLSR
Genes (30): CCL1, CCL11, CCL13, CCL15, CCL17, CCL18, CCL19, CCL2, CCL21, CCL22, CCL23, CCL24, CCL26, CCL28, CCL3, CCL4, CCL8, CXCL1, CXCL10, CXCL11, CXCL12, CXCL13, CXCL14, CXCL16, CXCL3, CXCL6, CXCL9, PF4, PPBP, XCL1

Column: 2450569.f9.xlsx-AG-Unnamed_7
Genes (18): IL12B, IL13, IL16, IL17A, IL19, IL1A, IL2, IL21, IL24, IL25, IL3, IL31, IL32, IL33, IL34, IL6, IL7, TXLNA

Column: 2450569.f9.xlsx-EAG-Table_S7-4-1_The_results_of_correlation_between_chemokines_and_immune_cells_in_EAG_by_PLSR
Genes (28): CCL15, CCL18, CCL19, CCL2, CCL20, CCL21, CCL22, CCL23, CCL24, CCL25, CCL28, CCL4, CCL5, CCL8, CX3CL1, CXCL1, CXCL10, CXCL11, CXCL12, CXCL13, CXCL14, CXCL16, CXCL2, CXCL3, CXCL5, CXCL9, XCL1, XCL2

Column: 2450569.f9.xlsx-EAG-Unnamed_7
Genes (20): IFNL1, IL12A, IL15, IL16, IL17A, IL17D, IL18, IL2, IL20, IL21, IL22, IL23A, IL25, IL26, IL27, IL33, IL34, IL5, IL6, IL7

Column: 2450569.f9.xlsx-T12-Table_S7-5-1_The_results_of_correlation_between_chemokines_and_immune_cells_in_T1_2_by_PLSR
Genes (31): CCL13, CCL14, CCL15, CCL16, CCL17, CCL18, CCL19, CCL2, CCL20, CCL21, CCL22, CCL23, CCL26, CCL28, CCL3, CCL4, CCL5, CCL8, CX3CL1, CXCL10, CXCL11, CXCL13, CXCL14, CXCL2, CXCL3, CXCL5, CXCL9, PF4, PPBP, XCL1, XCL2

Column: 2450569.f9.xlsx-T12-Unnamed_7
Genes (33): IL11, IL12A, IL12B, IL13, IL15, IL16, IL17A, IL17B, IL17C, IL17D, IL17F, IL18, IL19, IL1A, IL2, IL20, IL21, IL22, IL23A, IL24, IL25, IL26, IL27, IL3, IL31, IL32, IL33, IL34, IL4, IL5, IL6, IL7, TXLNA

Column: 2450569.f9.xlsx-Diffuse-Table_S7-7-1_The_results_of_correlation_between_chemokines_and_immune_cells_in_diffuse_gastric_cancer_by_PLSR
Genes (38): CCL1, CCL11, CCL13, CCL14, CCL15, CCL16, CCL17, CCL18, CCL19, CCL2, CCL20, CCL21, CCL22, CCL23, CCL24, CCL25, CCL26, CCL28, CCL3, CCL4, CCL5, CCL8, CX3CL1, CXCL1, CXCL10, CXCL11, CXCL12, CXCL13, CXCL14, CXCL16, CXCL2, CXCL3, CXCL5, CXCL9, PF4, PPBP, XCL1, XCL2

Column: 2450569.f9.xlsx-Diffuse-Unnamed_7
Genes (35): IFNG, IL10, IL12A, IL12B, IL13, IL15, IL16, IL17A, IL17B, IL17C, IL17D, IL17F, IL18, IL19, IL1A, IL1B, IL2, IL20, IL21, IL22, IL23A, IL24, IL25, IL26, IL27, IL3, IL31, IL32, IL33, IL34, IL4, IL5, IL6, IL7, TXLNA

Column: 2450569.f9.xlsx-intestinal-Table_S8-8-1_The_results_of_correlation_between_chemokines_and_immune_cells_in_intestinal_gastric_cancer_by_PLSR
Genes (36): CCL1, CCL13, CCL14, CCL15, CCL16, CCL17, CCL18, CCL19, CCL2, CCL20, CCL21, CCL22, CCL24, CCL25, CCL26, CCL28, CCL3, CCL4, CCL5, CCL8, CX3CL1, CXCL1, CXCL10, CXCL11, CXCL12, CXCL13, CXCL16, CXCL2, CXCL3, CXCL5, CXCL6, CXCL9, PF4, PPBP, XCL1, XCL2

Column: 2450569.f9.xlsx-intestinal-Unnamed_7
Genes (35): IFNG, IL11, IL12A, IL12B, IL13, IL15, IL16, IL17A, IL17B, IL17C, IL17D, IL17F, IL18, IL19, IL1A, IL1B, IL2, IL20, IL21, IL22, IL23A, IL24, IL25, IL26, IL27, IL3, IL31, IL32, IL33, IL34, IL4, IL5, IL6, IL7, TXLNA
